Paper: PMC7352439
Gene lists read by software from the paper's tables and supplementary files (Rummagene). Names were converted to human gene symbols, whatever the organism studied; row order is not kept.

Column: cancers-12-01411.nxml--Transcription_Factor
Caption: that define development, activation and plasticity of macrophages in the context of the TME (**Table 1**)  The role of transcription factors in macrophage polarizationc-Mafc-MycIRF1IRF3IRF4IRF5IRF7IRF8KLF4KLF6MafBNFAT5NF-kBPU.1SNAILSTAT1STAT3STAT6TFEB
Genes (17): STAT6 MYC IRF1 KLF6 IRF7 TFEB NFKB1 SPI1 STAT1 IRF4 SNAI1 IRF8 IRF3 IRF5 KLF4 NFAT5 STAT3
